Paper: PMC4875603 (part 1 of 2)
Source: Rummagene, which extracts columns of genes from supplementary tables. Genes are given as human symbols even where the study used another organism, and not in the table's order.

Column: 12864_2016_2720_MOESM3_ESM.xlsx-CP_Endo_MEC_v_INF-Molecules
Genes (25): PDIA2 WNT16 EIF1AX TERT CNTFR COX8C CACNA1S COL2A1 ACP4 F2 HMGCLL1 CLDN6 PLA2G2D FST USP9Y CYP4B1 SORCS1 CCL4 FABP2 HHIP GPR37 S100A8 IDO1 CCL2 MYH6

Column: 12864_2016_2720_MOESM3_ESM.xlsx-UR_Endo_UNINF_v_CON-Upstream_Regulator
Genes (422): TRIM24 IFNE CBL APP USF1 FANCC MIF BNIP3L SAMSN1 TAL1 IL6 CLEC11A NCR1 PLAU NR3C1 TLX1 SLC4A1 ARNT2 CNOT7 IL10 EHF SMARCA4 NHLH2 MYD88 AKT1 IRF8 TRB STAT5A IL1RN ZFP91 IL21 RPL13A HGF IFNA7 CFB KAT2B MAP2K3 SOCS3 CCL2 FOXH1 SOAT1 H3C14 TP73 IGBP1 FOXD1 CIITA TYROBP ETS2 STAT6 RAC2 IFNA4 TNFRSF1A CXCL3 IL22 SLC13A1 LYN RFXAP PTX3 CCL5 MYC HSP90AA1 CSF1R RUNX3 KITLG NFKBIA TAC1 FOXP3 PTGS2 CTLA4 C3 IL23A ROCK2 IL7 DEPTOR RELB CREB1 SAMHD1 STAR TNF IFNA2 CD86 MRTFA CYBB KRAS TAF9 TNFRSF18 TNFAIP2 IFNA10 SOCS1 CHRM1 STAT2 SPIB CNTF NKX2-1 TLR4 DYNC2LI1 MOG IL15 EPO IFIH1 TP53 CCR5 IL2 IFNA16 HNF4A BID TAP1 IFT57 CDK9 DOCK8 SYK ETV4 HERC5 TBX21 IFNAR2 TNK1 ANG FOS CALCB IL17RA IL17A PAX5 CD38 MEIS1 TGFB1 IKBKE APOE TNNI3 CD5 AIMP1 TP63 GABPA CEBPB RPSA IFNA14 POR TREM1 PAX8 CDH11 TGM2 TNFRSF12A LAMP1 NLRC5 CRP PLIN2 MRTFB HOXA10 G6PC3 CCL3 KRT17 JAG2 IGF1 ADRA2B RXRB PF4 CD4 TNFRSF8 DYSF ADIPOQ IL12A C5AR1 B2M IL3 CBFA2T3 TSLP TNFSF11 TICAM1 IFNAR1 ERN1 CD40LG HRH3 CSF1 DICER1 FAS SMO RC3H1 VIPR1 MAVS MSC IK OSM IFNGR1 IL33 IL12B IL5 ITK PAF1 HOXA7 USF2 ORMDL3 SLC9A3 IL1B IL4 FCER1G PRDM1 ICAM1 REL TLR2 CD14 BRCA1 TGFA BCL6 ETS1 MAPK11 TLR3 TXN2 MZF1 CXCL2 MAPK14 ADCYAP1 WNT5A EBI3 IRF3 IL1A STAT3 FLT3LG FCGR2A NFKB1 USP18 RARA IL27 RELA GATA6 CSF3 ITGB2 CEBPD PPIF RNASE1 SMARCC1 POU2F2 EP300 GATA3 IFNA17 MMP12 STK40 KLF2 HRG PURA IRF7 PLAUR IKZF1 CD44 ADAM8 ARHGAP21 TIRAP NOS2 NOD2 RGS10 DUSP1 TNFSF12 IRF2 AGT RFX5 NPM1 ESR1 INSIG1 CCR2 LCK IRF4 GAPDH IRF6 IFNA21 CHUK NOS3 IKBKB RGS1 HDAC4 FCGR1A GATA1 PPP2CA IL11 RIGI SASH1 RETNLB MAP3K7 CSF3R MAP2K1 PPT1 PPP3R1 NFATC1 CD2 SMC3 MTA3 JAK2 IGF1R E2F5 EGF C5 KIT PSEN1 EPHB1 EGR1 RAG1 CD40 SLA PTGER4 SPI1 NFATC2 GFI1 BRD4 CAMP GPX1 CBFB IFNL2 CREBBP TAB1 PTPRE CD3E IL18 HDAC2 IFNLR1 SMARCB1 CTF1 RAD21 JUN STAT4 ELF1 PML ANXA1 TICAM2 GNB2 CEBPE PLK2 LAMA5 NKX2-3 IFNA6 HRAS MYCL MAP3K8 LEP IFNG TRADD IFNB1 CORT LTB IRF9 BSCL2 ATP8A2 CHTOP ITGAL TCF3 ACKR2 HNF1A CSF2 SRF CTNNB1 CRKL STAT1 MDK BIRC5 IFNK FBXO32 IFNL1 ATF1 NCR3 RUNX2 NXF1 NR3C2 RAF1 KRT14 BPIFA1 TBK1 MAP2K6 PLK4 IL13 IFNA5 SMAD3 FOXA2 PRL CXCR2 NRAS NKX3-1 GLI2 IFNA8 CEBPA CXCL12 EEF1A2 GNAI2 FOXA1 TCF7 EIF2AK2 APLN GNLY VIP NCOA2 SUV39H1 IL6R SIM1 PTPRC SP1 CCL3L3 IRF1 FOXO1 FOXN1 DNASE2 ZBTB7B POU2AF1 MAPK1 IL17D FN1 CD28 JAK1 IL7R EZH2 IRF5 NQO1 TAF12 PRKCA TET2 RNASE2 SATB1 HOXA9 PARP9 PRKAA2 GLI1 BTK ERBB4 CCL11 RUNX1 PARP1 CFTR PTGES

Column: 12864_2016_2720_MOESM3_ESM.xlsx-UR_Endo_INF_v_UNINF-Upstream_Regulator
Genes (262): IGF1 GBP2 CNOT7 MLST8 IL13 KRT14 LIF TICAM1 IFNA4 STAT6 SMARCA4 SCD CD151 SOCS1 NCOA2 EIF2AK2 TERT HOXB9 TNFRSF18 EBI3 TNF TGM2 CREBBP SATB1 IFNL2 STING1 TNK1 IL27 PTK2 IL15 SOCS3 STAT3 IRF7 DSG3 IFIT1 RAC1 NFIB APP RELA MAVS STAT2 TGFB1 POU2F2 IKZF1 IFNA2 NFKB1 TGFA EGFR GAPDH MMP8 MKNK2 PLK4 IRF3 KAT5 FZD9 PRKCB FOXP3 PIK3R2 LMX1B NOS2 BCL6 NEK7 IL21 IFNA8 CD3E HOMER3 IFNAR2 IFNK IFNG WWOX IFNE IKBKE ADAMTSL4 IL17RA HOXA7 NFKBIA ROCK2 IFNA7 IFNLR1 ACKR2 FLT3LG MAP3K7 TRIM24 UBA7 STAT1 PTPN1 E2F1 TWIST1 RORA PTGFR MYOCD CREB3 IL6 CD28 ERMN PPARGC1A PLAU KRAS CD14 IFNA6 STAT4 MAPKAPK2 SRPK1 KRT17 FANCC IRF5 EBF1 TBK1 IRF8 RNASEL AREG ISG15 TRAF3IP2 MAPK1 ETS1 NKX2-1 TLR3 RNF19A ADAMTS12 RNF216 TAB1 DNASE2 ADRA1B IFNAR1 IFNA21 IKBKB GLI2 ORMDL3 FABP5 JAK1 PLK2 PPM1B NKX2-3 TLX1 PRKCE OSM SMARCB1 TNFSF10 IFNL1 ADORA1 JUP MSR1 TCF3 LAMA5 CRKL JUN CEBPA POU3F1 IL17A KITLG BRAF USP18 TLR2 COL9A1 IL12A MED14 IFNA5 ARHGAP21 PTGES2 RHOA LOXL2 PLAAT4 MRTFA IFNA17 ATR PTGER4 LBP IL12B IFIH1 MEF2C MAPK9 IL1B IL22 EIF4B IRF2 SASH1 BRCA1 IL19 GATA1 PRKCA MKNK1 ATF1 ALOX5 MAP2K6 TLR7 IL17D AGT CHUK ASGR1 RIGI IL32 ITGA5 CHST15 PTPRJ GATA3 NR4A2 SPI1 NFATC2 TREM1 CFTR PCSK2 VGLL4 DIRAS3 IRF1 CDKN2A TLR9 IFNB1 PSMD4 HOXA9 MAP2K3 TLR4 FCER1G TRIM8 PARP1 CCR2 BRD4 DOCK8 GABBR1 TNFSF12 EHF IRF9 IL6R ERBB2 CD40LG IL10 IFNA10 RPSA OMP SMARCC1 IFNA14 NLRX1 IL4 IL2 ATIC IRF4 RPS6KB2 MYD88 FADD IL7 TRPV4 TNFRSF12A IFNA16 IKBKG SPRY1 MYC PIN1 IFNW1 PARP9 PAF1 DDB2 TCF7 APOH SAMSN1 MSC CELF1 NR3C1 HRAS HOXC9 CA4 IL1RN EIF2S1 TNFSF14

Column: 12864_2016_2720_MOESM3_ESM.xlsx-UR_Endo_MEC_v_INF-Upstream_Regulator
Genes (120): HSPB3 SMAD3 RNASE2 UPK3A TAB1 MAP3K7 IGF1 RELA MAPK1 CTNNB1 IL27 IFNA2 PAX8 ESRRA NCOA4 CRADD BIN1 F3 PPARG FOS IRF7 THRB EEF1D TNFRSF1A CCL5 GNLY STAT1 TNFRSF18 TNC AANAT SYK SELP NFKB1 IL17RA PAF1 GAPDH FCER1G CD200R1 LPL HGF HNF4A IRF1 MRGPRX2 SMAD7 PPP1R1A ESR2 WDR77 PTTG1IP SLC13A1 TICAM2 ZSCAN10 IL1B ZNF219 DIRAS3 HDAC4 TLR8 TNFRSF8 IL17A TYROBP AGER FCGR2A FXYD5 STAT3 PF4 NMI IRF3 PGF SPP1 PYY BMI1 ESR1 SELPLG CHUK RAP1A AIMP1 PFKFB1 TSHB DGKH EGR1 IL1A TNF EHF NPM1 TLR3 HDAC2 RETNLB WNT3A MAP2K6 CCL11 MAPK11 MEF2C IL10 PTGER4 CCL3 POU2F1 STK40 EP300 APP NFX1 NOS3 NOS2 DYRK2 OLR1 IGFBP3 OSM CDK2AP1 MYD88 RNF112 IRF6 KDM2B FRZB CDH1 IL6 CFTR MAP2K3 FBXO32 IL13 DUSP1 CD86 RNASE1

Column: 12864_2016_2720_MOESM3_ESM.xlsx-UR_Thy_UNINF_v_CON-Upstream_Regulator
Genes (185): FOXA1 NR4A1 BECN1 NPR1 ASGR1 FGF2 FOXF1 LTK RXRA FSHR EDN1 HEYL MRTFA SLC16A3 RAPGEF3 TNFRSF11B KLF4 ABRA TAGLN MYD88 TGFB1 MED28 IGF1 LEFTY2 WNT11 HTT GNA13 IL1A GATA6 TXNDC5 PPARD GNAQ RARA ZHX2 GBP2 GRK2 HEY2 SRC ELK1 ADH1C IL1B SMARCA4 CAV1 HAND2 WWTR1 DNTTIP1 ADA AHR PLN PDGFB GSK3B ING2 RET SOX10 BMP6 ALDH1A2 TAT CRIPTO STUB1 CORIN ANKH ABHD5 FHL2 VDR CCR1 MAP2K6 HNF4A MAP2K5 BTBD7 POSTN IL1R1 SPP1 CD151 PIAS1 TBX5 ZBTB16 RHOA GDF9 LHCGR PPARA SFTPD ADAMTS9 MERTK PRKCZ PPARGC1A FKBP1B CFTR MYL2 PAK6 ATG12 FBN1 HOXC9 GADD45A APC ADORA2B SRF MYOC TWIST2 PTPRJ S100A6 ZNF350 FNIP1 SLC2A4 CA1 MAPK11 FGFR2 MAP3K7 CCN2 SMYD1 CASQ2 TAF4B DIO2 NF1 MYC TFCP2 ADRA1A CREB3 NKX2-5 CAMTA2 LIPE FOXA2 TLR4 CAST TNF ERBB2 ACOX1 SLC13A1 TGFB2 FOXH1 ITGA1 NKX2-1 ELF3 STAT3 ZFPM2 ADAMTSL4 MSLN HAND1 JUN CYP2J2 TG MYOCD F3 DMD DKK2 GDF2 TWIST1 IFNG TNNT2 LAMA1 OXT RBP1 ADORA1 ELANE HDAC6 EFEMP2 BMP2 GATA4 HBEGF PLAT DUSP5 BRD2 PDIA4 KRT17 EHF PTPRE HOXC8 HEY1 INHA CTNNB1 MEF2C KRT14 MMP3 DUSP14 MAPK14 TGFB3 SLC4A5 RALA EPHB4 CD44 TNFRSF9 STAT5B CCR5 AGXT TIPIN ETV4

Column: 12864_2016_2720_MOESM3_ESM.xlsx-UR_Thy_INF_v_UNINF-Upstream_Regulator
Genes (1031): CCR2 TLR6 HNRNPC RORC BCL2 SP3 F2RL3 ITGA1 RXRB C3AR1 PPRC1 PTPA INPP1 NLRC5 UBA7 IL17A C9 SOCS2 TGFB2 TEAD4 TNFRSF17 RAG2 SYK BMP2 TXN CX3CL1 CYP2E1 ASCL1 EGF CXCL3 TRPC6 PAF1 E2F1 CAMP DOCK8 PLAU FN1 NHERF1 IL17D NKX2-3 TNF MOGAT1 PARP9 NR1I3 CLEC7A STAR ATF2 TLX1 GNB1 NFKBIE STAT1 SOAT1 LIPE TP63 LGALS3 IL26 PIGR TEAD2 GALP IFNLR1 MAPK13 PTPN1 TCF7 MLST8 TNFSF11 MATK NOTCH3 PPP2CA SREBF1 BCL10 ERN1 ELAVL1 SPHK2 PLAUR EBI3 UNC5B IFNE TNFSF9 GNAQ ABCC1 PLA2G2F FGFR2 NREP MEF2A NTN1 LTK PTK2B IRF3 XCL1 ADCYAP1 AVP NLRX1 SOX1 ACKR3 PLP1 TIRAP MYC TGFB3 PRKCH PLCG2 MAP2K4 RXRA PAX7 CARD8 DDT ICAM1 GRAP PLG CLCN5 LIPG PARG IL4 GAS6 ITK FOXP3 NFE2L2 LY75 ACTC1 TGFB1I1 CACNA1A GNA15 NCF1 ALOX15 CCL2 PI3 EIF2AK2 HAVCR2 TYK2 TIA1 CREBBP MVP CARD11 LUM REL PTGES TLR2 CBL ACTA2 FABP4 TLR5 MTPN CLEC4E ELN DLX4 FOXL2 KLF4 HMGB1 POU4F1 NKX3-1 HMGA1 LGALS9 HSPG2 MAPK14 PTGFR SRF RUNX1 IFNA16 CASP1 ATXN7 IFNW1 STAT6 SELPLG RCAN1 CD200R1 TNFRSF1B PGR CD69 NFKBIB IL33 NFKB2 TNFAIP2 POPDC2 CYBB FGF10 IL2 PTGDR TNFRSF18 MAP3K8 RAC1 FGF9 DNAH8 CEACAM3 ADORA3 COL18A1 IL21 IL4R CD83 CD28 CSF3 HNF4A CXCR4 VGLL3 DEPTOR TREM2 TNK1 GFI1 CSF1 NEDD9 FASLG TWIST1 OSCAR FOXO3 MIF NPM1 PTGDR2 HNF1A TRD IRF5 ELF4 STAB1 MAPKAPK2 FGF1 PDLIM2 IFNGR1 IL1A IFNA17 DICER1 MSC BRAF TFEC BID HEYL LEPR JAG2 CXCL2 IL17RA ACSL5 LAMA5 CDK7 CD3E CRKL NDRG1 ZEB1 TACR1 TNFSF13B MAPK8 ETS2 VHL GJA1 GHRHR SIRT3 ADRA1A CD5 LCN2 SMARCA4 KCNK2 TP53 PDGFRB FH SEMA7A IFNA14 BRCA1 NFKB1 PLAA APC IFNB1 PRKAA2 CD34 HDAC1 ELF1 LBP IFNA10 P2RY2 DUSP1 CSF3R MTOR CDK2 KRT5 NGF BMP6 SELP PPARD GJC1 S100A9 CAMK2G TG ZC3H14 ANXA1 TLR1 XPA CAMK4 HOXA9 KLF5 SERPINF1 TSLP SIM1 MEF2D SPP1 CD274 MAP3K3 LTBR GLI2 LPA TRAF3IP2 SQSTM1 RET KLRB1 INPP5D IL3 HDAC3 F2R MC1R PTPRJ RHOA SWAP70 ITGAM WNT11 FOXF1 TNNI3 KRT17 NFKBIA ARRB2 CX3CR1 HNRNPAB SYVN1 CTLA4 BCL3 BIRC3 REST XDH FBXO32 OXT GPX1 RGS10 BSCL2 TNFRSF9 BRD2 MYD88 NOTCH1 SPI1 TBK1 EHF VTCN1 CTF1 PTPN6 PRF1 TYROBP TNFRSF1A CRY1 NFIX INHBA CD86 IL5 TBX2 POMC IL6R E2F7 L1CAM MYOC MAPK1 SFTPA1 TRIM24 PARP1 CA4 NEK6 CCK GDF2 PPP3CA RNASE1 TRIM8 DEK S1PR2 FOXP1 IFNA6 ATG7 HOXC6 NKX2-1 CYP27B1 LYZ HSD11B1 HNRNPD CREM RNASEL LSS PDGFB NR1H2 TEAD1 KLK5 PDGFC LYN TICAM1 PIK3R2 WNT5A CLEC6A C5 ADAM8 RBL1 CARD9 WDTC1 SMAD4 IKBKG HMGA2 IL11 PLK2 ZNF202 MAP3K7 GCNT1 ADM ERBB4 IL1B NFAT5 IFNA21 MARK2 LPL PILRA MST1R TGM2 SOX10 CD2 NCOR2 SIGIRR CHRNA7 G6PC3 MMP9 MEOX2 ADORA2B IFNAR1 CD200 RC3H1 ULBP2 APP TSC22D3 GMNN ALB GATA3 SAMSN1 NOD2 GNG2 VIP APOC3 MAPK3 GLIS1 MMP8 NODAL RLN2 ELK1 CD8B S1PR1 GATA6 APOA1 TRIM21 FCGR1A ILF3 TNFRSF25 IRF2 IL17C USP18 LY6E FCGR2B TCF3 SERPIND1 CAV1 CBFB MEF2C IL6 EGFL7 NCR3 GATA1 AHR GATA5 S100A8 TTN MUC2 RUNX2 KRAS TEK GATA4 DGCR8 HOXD3 PRMT5 FGR PTH CCL3 TEAD3 DNMT1 BDKRB2 MYOCD ERBB2 CCL5 F3 B4GALNT1 EPOR S100B CEBPD NEUROG1 ACKR1 YY1 RIPK2 ADRB3 RAC2 RGS2 PSEN1 IKBKE SMYD5 MERTK MSR1 BDNF PPARA FOXN1 HMOX1 PPARG DPP4 C7 ARRB1 ITGB2 NAA30 ADRB2 ZNF385B MAVS NFATC2 TAC1 TLR3 PTGER2 CSK PPIF NDFIP1 MKNK2 TREM1 MRTFB NR1H3 LITAF ZAP70 SNCA MED1 B3GNT2 USF1 TNFRSF11A MYOD1 CDKN2A IL1R1 ROCK1 HPGDS FAS C5AR1 EPAS1 DCN GHRL SOX11 AGTR1 AGT IFI16 CASP8 LEP ARNT2 PROC IFNA2 CTSE TNNT2 HOXC8 HSPD1 CYBA ATIC PLCG1 PTPRC IL12B F7 CTSZ HPSE MAP2K3 GLRX LPXN IKBKB IGF2 IRAK2 FHL2 ATP8A2 IRF6 POU2F1 CEBPA RPS6KA5 TNFSF12 MAP2K5 MRTFA TLR4 SLC9A3 TNFRSF12A CHRNA1 PTPRE FCER1G HDAC2 IL27 DRD2 IRF9 ISL1 SMOC2 FZD9 RPSA IRAK1 POU2F2 TAF4 RIPK4 SOX2 F2RL1 IFNA7 CEACAM1 MED28 AZU1 SLPI ANGPT1 MARCKSL1 PTK2 RB1 E2F8 CYLD DCAF1 THBS4 CTSG TAB1 PAX3 CHUK IL1RN UCN SAMHD1 PBX2 CCL11 TERT EZH2 IL20RA TANK FYN FOSL1 ARHGAP21 CDK9 LPIN1 ERBB3 SMAD7 CRH AGER ESR2 IL37 RETN HTR7 P2RX7 SMAD3 PRKCE CD80 SLA IL10 NRAS CEBPB PTGS1 SERPINA1 KLF2 TRADD JAK2 POU5F1 CD38 SIRT1 CD44 PLK4 SOX3 KRT8 CNTF LIF CFTR FANCC SMARCB1 IFNG REN TXNIP ADA SPIB NPC1 JUN FASN CCL3L3 IL32 SMAD1 APOE RARA JAK1 FOXA1 CORT ETS1 MAPK9 OSM SRFBP1 PML VIPR1 STAT5A TARDBP PRKCZ FOXA2 CLIC4 FOXO1 TNFSF10 IRF1 PRKG1 IL12A LECT2 SFTPD RNF216 FSHR TP73 IGF1 IFNAR2 ELF3 HRAS TLR9 CXCL8 TRAF6 KAT2B CLEC11A SDC4 GAPDH LMNA FOLR1 PRKAG3 CASQ2 BMP7 IL31 C1QTNF12 DYSF CD40LG CDKN1A EPO POR FCGR2A HGF EP400 PRDM1 SUMO3 IL15 PLA2G2D S1PR3 IFNA8 SLC27A1 NPR1 TIMP1 DACH1 NT5E F10 NAB2 S100A6 PTPN22 PTPN11 MAP2K1 NQO1 MAP2K7 USF2 PF4 ITIH1 MEFV HIF1A TGFA IRF8 SCARB1 CXCL10 TSPO ITGAL TNFSF14 KIT WNT3A PTGER1 VAV1 ESR1 PPT1 PPARGC1A EGR1 GSK3B TRPV4 PROK2 RIGI CD244 IFNA4 ACKR2 N4BP2L2 IRF4 ADAMTS12 HOXA10 TFAP2A CRIPTO NFATC3 C3 ATM FGA HEY2 SHC1 MAP3K14 NCOA2 LGALS1 RHO TRAF2 ATP1A2 LILRB4 MOG LRP2 TRAF5 MST1 SERPINE1 HAND2 SOCS1 UXT DNASE2 CCR1 SATB1 PTAFR ATR VTN IGF1R RPTOR CALCA IL7 MAP2K2 FGF19 MET RNASE2 HTT IL17F NR3C1 MAP2K6 CD24 UPK3A LY86 SOCS6 BCL6 SLCO1C1 GFI1B NR3C2 SRC TET2 YBX1 TRAF3 NLRP12 WWP2 IL13 CTNNB1 PTX3 EEF2K GLI1 LDLR CD4 PIAS1 GRK2 STK40 AGTR2 IFNK CREB1 JUNB SOX9 SASH1 CCL4 IRF7 IGFBP3 EGFR KCNK9 NOS3 GNA13 CISH PTGER4 NFATC1 FADD RTKN CCL7 IRF2BP2 SUMO2 FAM3B HSPB3 ANG PCBP2 NPC2 RFX5 BRD1 STAT3 ERG IRX4 MAP3K1 NCR2 RELB CTSB ARF6 EGLN1 STUB1 PYCARD TNFRSF8 MBP TOLLIP NPPA IL23A YARS1 EGR2 AKT1 EDNRA ETV5 IRAK4 RAF1 PAX5 IL18 RARB BAX IL10RB VDR PIK3R1 IRS1 DTNBP1 AIMP1 HRG RETNLB SOCS3 HERC5 BPIFA1 GNLY CEBPE ITGB3 DMD GRN OLR1 IFNL1 TNFRSF4 FOSL2 HCAR2 TNFRSF6B RARRES2 CNOT7 NOD1 HIC1 IL27RA PLAG1 GRK6 PAPPA RORA SMARCA2 NPS IL10RA STK11 IFNA5 CFB SP1 CD209 IL2RA ZFP36 STAT4 INHA ANGPT2 NR4A1 PRKCB AQP4 TICAM2 STING1 TLR7 GAB1 TGFBR2 AR F2 STAT2 CSF1R SPRY4 ADH1C ATF4 TGFB1 PTEN ATF3 VEGFA ZMPSTE24 PPM1B EIF2AK4 FOS FGF2 SF1 HBP1 TNFRSF10A TIPE2 GH1 HSPB1 NR1H4 KITLG PLA2G10 RGS1 HDAC4 ROCK2 ELANE HEY1 LRP8 RELA TLR8 NOS2 NFIL3 BNIP3L ADIPOQ FLT3LG ITGB1 PRKCA LGR4 IL22 CALR ANKRD17 ALDH1A2 CSF2 CIP2A SPHK1 PRKCD PRL AIRE CD82 HNRNPU TBX5 GNA12 MAPK11 JUND ADORA2A INSIG1 INSR EP300 SOD1 GPR4 IL36B TNFAIP3 CD14 IFIH1 HAT1 PTGS2 EREG SUV39H1 CAT ORMDL3 GATA2 STAT5B NTRK2 EDN1 CD40 CD180 CCND1 MYBL2 TAF12 CRP BCL2L11 PON1 NFAM1 CCR5 CXCL12 COL1A1

Column: 12864_2016_2720_MOESM3_ESM.xlsx-UR_Thy_MEC_v_INF-Upstream_Regulator
Genes (813): IFNLR1 IRF6 PLAU PON1 SMAD7 IL5 CEBPD RELB SLC27A1 AGTR1 SOX10 KLK5 CCN1 ARF6 BCL3 TNFRSF1B AP2A1 TLR2 PRKCD FSHB NFIX MAP2K4 TRPV4 LPL CALCA IL33R CTNNB1 LY96 MOG KRAS CREM GFI1 PIK3CA ERG TGFBR2 RUNX1T1 IL11 CD40LG CUX1 F2 IL20RA TSC22D3 IFNA2 PDPK1 SOX3 SPI1 ELF1 EGF ABCA1 RIPK1 PAX3 STAT6 RETNLB PPIF C3 C5 MAPK8 TEAD3 PTGER1 HLX KRT14 NOS2 CD14 BCL2 OSCAR LTBR RLN2 ITGB1 AR MTOR MEOX2 CLEC7A DDR2 FOXL2 RHOA ING2 BMP7 NOTCH1 TWIST1 PRL DUSP2 CITED2 YBX1 ARNT2 MYD88 TGIF1 IL1B PRMT1 CD5 RXRA PRKCB PTPN6 EEF1A2 SPHK1 ETV5 CFB POU4F1 ZFHX3 HOXD3 CCR1 IL2 TIAL1 PRKCI SMAD1 LTF C7 IL33 CX3CL1 TCF7 CCL7 NTN1 MEF2D RNASE2 TTN ZEB1 PF4 NFKBIB FYN PDE3B CYBB FGF7 CDH4 STRA6 ARRB2 NCOA2 PTEN LGALS1 CHI3L1 DEPTOR PTPRC CXCL8 RCAN1 TP53 C1QL4 NT5E S100A12 OSM HAVCR2 SNCA ANGPT1 GATA3 GATA4 CORT ARMCX3 IL17C STAT4 CD82 UBASH3A PARP1 JUNB CCL5 CD24 SOCS3 TRAF2 IFI16 IRF3 AHR SRF SMAD3 PPP1R1B LEPR IRF4 IGFBP3 SRC ADAM10 CSF3R MMP12 CHD7 IL37 GNAQ PIK3R1 FES NOG TNFRSF6B F10 FLT3LG NFKBIA HOXA10 CCL11 EP300 DLL4 FOXO1 IL4R SP1 AKT1 SIRT1 CD44 ATF2 IL22 PLG SDHA PLCG1 TNFAIP3 H2AX CEBPA IL3 PTGS2 IL20RB GDF2 CD209 NKX2-1 HBB PPP2CA PTPRJ MAPK1 RAG2 WNT1 NRAS NFKBIE SCARB1 IL15 G6PC3 MAP3K7 TEK SMAD4 CCL21 YWHAQ HDAC3 NPM1 SIX5 P2RY2 LBP KLF1 ETS1 IL32 SYK BMP6 CCR5 NAB2 UCN2 RORA IRF7 BATF3 IL11RA TP73 CCN2 RELA GJA1 RNASE1 ETS2 N4BP2L2 TRD CSF2 S100A9 VEGFA PTH STAT1 WNT3A PROC SERPINA1 IFNAR1 HSPB2 MAP3K1 HIPK2 TAS1R3 CCL2 DUSP1 FOSL1 SOCS1 HDAC1 DICER1 CNTF IRF9 BDNF IL26 PTPN22 FOXM1 DYSF ATG7 STAT3 GNLY PPARG SOAT1 GATA1 JAG2 IL1RN ERBB2 NR1H2 CD163 TICAM1 EPHB4 SSTR3 ESR1 TNFRSF8 FBXW7 RAC1 IL19 B3GNT2 EGR3 FLII FAS AGTR2 HSD11B1 PECAM1 PLA2G6 CIP2A CXCL12 MYOD1 NFKB2 HTT ADM TGFA MERTK IL15RA F2R ADRB3 PLA2G2D ADCYAP1 PTX3 DERL1 TAL1 IKZF1 HOXA11 TAC1 CD40 NOD2 HAND2 SPIB TRIM54 CEBPB TIRAP TNFRSF12A IRAK1 TCF3 MYBBP1A CREB1 HSPB3 MED1 CLEC11A SERPINF1 IRF5 FCGR1A SFTPA1 MYOC STAT5B AIRE IL1R1 TBX5 PRSS8 HABP2 PTK2 LMNA CCL3L3 PLAUR HNRNPU GLI1 NR3C2 IL10 NR3C1 WNT5A RETN TAF4 MAP2K1 JAK1 CSF3 EZH2 F2RL1 F3 BGN IL7 PSEN1 CEBPE TREM1 CFTR CAT HOXC6 HRAS TERT NODAL STAR CARD11 CTF1 IDH2 IL10RB LPIN1 SETDB1 FGF2 TRAF6 TGM2 ICAM1 AGER SREBF1 SMAD2 INHA HSPB6 SHH TFAP4 PDGFB LTB4R TXN INHBA LGALS3 CXCR4 CR1L PPRC1 IL21 MYOCD IL27 TXN2 ESR2 LILRB4 TNFSF12 MRTFA NOTCH4 JAK2 LIF MIF C3AR1 ATP8A2 RCAN2 DEK BACH1 ORMDL3 SMAD5 NR1H3 NQO1 TF ADIPOR1 MYC FOXP3 BSCL2 APEX1 PIP5K1A SELPLG JUND CD38 PRKG1 HDAC6 ADAMTS12 RUNX1 GPX1 TLR5 ATF3 LEP XDH PTAFR CBL NPR1 IL13 FABP1 S100A7 MET TBK1 SIM1 ERN1 IKBKG VGLL3 IRF8 NREP NOS3 DSP IBSP APP FN1 CXCL2 ACOT11 USF2 MAPK3 SLC4A1 CD28 YY1 VIPR1 RGS2 ARRB1 SMARCA4 KCNK9 LAMA3 MAL POU2F2 MEP1A NGF IL17RA MAP2K3 PTPN11 TP63 WDTC1 MSR1 TRG HOXB5 ITIH1 SLPI GLRX ADORA2B IL6 NRG1 RORC LITAF PTGES MMP9 TREM2 AGT TSC22D1 NR1H4 ABCB4 SYVN1 CBX7 ITK BPIFA1 NFKB1 PDLIM2 PRDM1 CCL3 TNK1 CLDN6 MAP3K8 DCN BIRC3 POU2F1 GAPDH TLR4 PRDM16 TAF4B LPAR1 HIF1A RUNX2 NFATC1 HTRA1 EN1 ADAM17 NPC1 TG IL1A CNTFR ITGAM CDH1 LYN PRKCZ FOS CRP FSHR ERBB4 TEAD4 TBX21 FANCC ANGPT2 TNFRSF18 PRKCA PTGER2 ACVRL1 SNX1 KLF2 S100A8 MSC KITLG HRG MAPKAPK2 LIPG CSK FOXC2 FBN1 TRADD TLR1 GLI2 STAT5A RBPJ TNFSF11 LPAR3 PITX2 C5AR1 IL17F HAO1 SPP1 EPHX2 LAT2 DIO2 LRPAP1 LYZ DDIT3 DGKH AIMP1 SATB1 IL17A TNFRSF9 MAPK12 SIGIRR TGFB2 NEDD9 VTN MAP3K3 IL27RA TRAF3IP2 TNNI3 FOSB TFAP2A STAT2 SP3 HSPD1 CABIN1 MRTFB GATA2 LIPE SPHK2 IRS1 VIP CD2 IFNG BRAF TET2 HSPB8 TXNIP CYLD ID1 CCAR1 TNFRSF1A IGF1 F7 GMNN MTPN EPAS1 FOXA2 MAP3K14 CXCL3 TNF DNMT1 UCN JUN RGS10 IRF1 ALOX15 PTK2B HMGB1 IDH1 CHUK RPSA CD200 NR4A1 ZBTB32 LPA UBE2I IL12B COL2A1 IL36RN FOSL2 LCN2 TEAD1 FCER1G IGF1R IL18 CBFB LTB4R2 S100A4 CMA1 ADAM12 SFTPD CREBBP MGP KLF5 ARNT PLAT CD69 CX3CR1 FABP4 SELP RAF1 IL25 NCR2 ITGA1 EPO IL4 IRAK4 BIRC5 NFE2L2 IFNB1 IL10RA PAF1 INS BCL6 PLD1 NR4A2 S1PR2 TLR3 ELF4 SMO KIT EPOR HLTF CAMP FGFR2 OPRM1 CCR2 C1QA FCGR2A STK40 ELK1 PRKAG3 PTGDR2 CEBPG NLRP12 STK11 TGFB1 PTGER4 DMD HGF STING1 IL6R LY6E DDT IFNGR1 ELN DMP1 KLF4 SOX1 SOX2 ITGAX ABCC9 ABCG1 IL12A CSF1 NOD1 FASN TYROBP HCAR1 BCL10 ROCK2 MYB FOXN1 TRAF3 PPARA THRB VAMP7 KMT2D ST14 HAT1 TICAM2 ZNF217 CDKN2A C9 SLC27A4 KLF7 TGFB3 IL23A GDF15 TFEC TSLP INSIG1 HDAC2 ELANE CARD9 PRKAA1 LTA MECOM APOA1 TNC MEF2C RET KRT17 TNFSF13B VDR TRPC3 CYP2E1 PRKAA2 HOXA9 CALR SAA1 EGFR ANXA1 CTSB ERBB3 PGRMC1 MAP2K6 LECT2 NOX4 TNFSF9 TLR9 APOE ENTPD1 HNRNPA2B1 SNAI2 TIMP1 MAPK14 LDB1 TAB1 HMOX1 BMP4 IKBKB BMP2 MEFV NFATC2 EN2 ABCC1 ACKR2 CACTIN CYP27B1 ISL1 HOXD11 RARRES2 RC3H1 GNA15 CACNA1A CRH MMP2 SPARC SOCS2 OLR1 KDM3A EDN1 EGR1 APLN CEACAM1 BACH2 EDNRA PGF ABL2 BID THRA FABP5 FPR2 ADIPOQ EHF RAC2 IHH LDLR SERPINB7

Column: 12864_2016_2720_MOESM5_ESM.xlsx-UR_Brown_Endo_UNINF_v_CON-Upstream_Regulator
Genes (553): CCL3L3 POU2F1 TP53 FOXO3 IL12A IFNA17 LEP DEK MAP2K7 PPP2R5C SPP1 UPF2 SPIB CCL4 HGF VDAC1 GNLY RAC1 BNIP3L SP3 ARHGAP21 CDKN2C TNFSF14 HPSE UGCG BCL11B MYD88 PTGER2 BRD4 PAX3 PRKCB TAF12 IFNA21 TBK1 NQO1 ADCYAP1 FCGR2A IFNA14 CARD11 FOXL2 S1PR3 IL7 TGFA TNFRSF8 FYN PLCG2 TNFRSF1B CD3E LDLR BIN1 MYOC TGM2 ELMO1 RAG1 CHUK PRDM1 NSD2 UBD PLAU IGFBP3 GLI2 EIF2AK2 IRF3 ITK IL20RA ZC3H14 RUNX3 ABCC1 TRADD NFATC1 IRAK3 TAF10 TLR9 IFNG MAP2K6 ZFP36 MKNK2 CEBPD CD86 IRF1 FES TREM2 MAP3K7 HOXA10 S100A8 SYK CGAS RPTOR RPSA APOA1 CTNNB1 TNFSF11 STAT6 CRP PPIF PTPRJ PSEN2 RETNLB IL21 MAPKAPK2 STK40 TCF12 CD40LG RFX5 RNASE2 CD40 CSF3 MAPK9 CFTR MYOD1 RELA PSMB9 IL17F TYROBP IL17D SERPINB7 CSF1 CORT NEK6 CCL5 NOD2 IFNW1 CYBA IL27RA NKX2-3 TNFSF12 RIPK2 ADIPOQ GNG2 CEBPA C5 ERBB4 TET2 LITAF PLK2 IL18 PLP1 VIPR1 RAC2 UXT JUND IL1B IL27 PSMB10 NCOA2 PRKD1 MAPKAP1 BTNL2 MAP3K8 FOXP3 CXCL2 IRF9 PPP2CA SAMHD1 TBX21 RUNX2 PTPN6 RGS10 JUN TLR4 INSIG1 FOXO1 GPX1 JAK1 OPRD1 CD4 FN1 IFNA4 GFI1 SOCS3 OSM SELP OGA CD2 FPR2 ITGA4 GNAI2 CLDN6 ACKR2 TLR1 IFNL3 IK RNF216 PTPRE TNFSF13B TXN EGFR ETS1 FASLG IL13 AGT TRAF5 AGER CSF2 ITGB2 HMGB1 LEPR SP1 GAPDH IRF8 KLF2 PGF NEK7 MST1 NODAL ANXA1 ELF1 GRN C1QA IKZF1 HOXC6 CLU TAB1 PTX3 GATA1 KRAS IGBP1 GJA1 TICAM2 CYP2E1 IRS1 RELB PTEN ANGPT2 LAMA5 TNF ERBB2 HMOX1 F2R IFI16 KRT17 CD70 NFKB1 KITLG PTPRC TREM1 IL1A IL6 IRF5 CBX7 STAR USP18 NOG IL2RA HOXC8 IGF1 HOXA9 PGR RGS1 NCR3 PRKCD FCER1G YBX1 CXCR2 IRF4 S100A9 IFNA8 IFNA6 FADD IFNE SLPI KIT PTGER4 PCBP2 HSPB6 IL23A PDLIM2 PRKAA2 IL12B VIP C3 MAP2K3 PLAAT4 CCR2 FOXN1 ANG NR3C1 HOXD8 BSCL2 RARA TLR7 TCF3 SREBF1 OLR1 ERC1 RC3H1 SHC1 IFNL1 CD5 ITGAL NR1H2 JAK2 TRB SCARB1 CD209 SELPLG MAP2K1 STAT5A HSD11B1 RAF1 MSC PROC SULT1E1 CCL3 PSMB8 EZH2 NFKBIA GATA3 PIK3R2 MLST8 NRAS IL2 IL3 MAPK14 TRA HSP90AA1 UBA7 AHR POU2F2 EBF1 SRC F2RL1 IRF7 ATP8A2 STAT4 BRAF TRAF6 TLR3 PLA2G10 MAPK1 F10 RIGI CAT LCK PARP9 IL10 PTPA LGALS1 TNFRSF1A IL9R HDAC2 WNT5A CCL19 CDKN2A CBL IFNB1 AKT1 CTLA4 IFNK IFNLR1 PLA2G2D MAPK8 PSEN1 BCL2 TSC22D3 IFIH1 PAX5 ARNT IL17RA KDM6B HRAS MAP3K14 CNOT7 STK11 PAF1 TGFB1 HSP90B1 ORMDL3 PML TAF4B SMAD4 LYN TNFRSF18 FLT3LG TNFAIP3 CD80 SQSTM1 CD14 IL1RN MET SMARCA4 HLX AIMP1 ETV5 IL15 RBM5 CASP2 HDAC3 TSPO RHO CAMP IFNAR2 TSLP SAMSN1 APP ZBTB32 IFNA5 IL5 HNF4A BIRC3 IRF6 VEGFC CIITA NEUROG1 NFATC2 MTOR DUSP1 MYC BTK TREX1 IL10RB SLC9A3 IFNAR1 ZBTB7B PBK GNB2 MIF BRCA1 ERG CD200 FZD9 TXN2 NCR1 TRAF3 IRAK1BP1 PRL PRKCA TRD NOS2 DNASE2 LTA IFNA7 IL6R MTA3 IL4 IFNA2 SATB1 HSPB3 TRAF2 PLD1 IFNGR1 CCL7 DOCK8 CD44 ACKR1 ZFP91 GNB1 LY6E TLR5 HOXA7 TNNI3 IFNL2 PTH IL7R RTKN ETS2 ERN1 INSR PLK4 LRP1 IGF1R NLRC5 SOCS1 REL CEBPE PTGS2 DEPTOR CEBPB CRKL EPHB1 BCL6 DMD MOG HERC5 VEGFA TLR8 SMO CCR5 RNASE1 TNFSF10 NXF1 MARK2 COL18A1 CD38 IL17A PIK3R1 NLRP12 USF1 TP73 RUNX1 TIRAP NPC1 STAT1 GTF2B ATM EP300 MSR1 STAT3 CD28 EGR1 NEDD9 G6PC3 IFNA16 TERT SMARCB1 LTBR NR3C2 EEF1A2 IKBKB APEX1 NKX3-1 TNFRSF9 IRF2 PARP1 TICAM1 SLA GABPA MBP FOS SASH1 SOX11 BRD2 SPI1 APOE EBI3 TNK1 IRAK4 CREB1 CXCL12 PTGER1 NFKBIB SOD2 DICER1 TRPV4 OSCAR IFNA10 IKBKE CCL11 MAVS F2 HRG TLR2 FAS CST3 CREBBP CCL2 DYSF CXCL8 TRIM24 STAT2 CLEC11A BID CBFB

Column: 12864_2016_2720_MOESM5_ESM.xlsx-UR_Purple_Endo_UNINF_v_CON-Upstream_Regulator
Genes (236): SMO EPAS1 ICMT AGT ZNF652 GLI3 EGR1 MEOX1 HGF FGF2 TP53 NOTCH3 CCND1 VTN WT1 SERPINH1 BGN LIPE MIA CXCR4 BMP7 FGFR2 HTT GDF5 CCN5 NCSTN SNAI1 TWIST1 VEGFA SNAI2 IL6 ERBB3 TNFRSF1B RETNLB PTK2 ADRA1A MAD2L2 CCR1 NFKB2 NREP F2 SFRP2 EDN1 CXCL12 THAP11 LRP1 DKK1 CSNK2A1 IHH PDLIM2 ERG CBL SPINT1 MYCN NFIX SHH CCN6 FOSL1 SCGB3A2 GPR37L1 FBN1 NOTCH1 LOXL2 ERBB2 PTH1R ASXL1 SPDEF MYOD1 CEBPA CDKN2A HRAS APP PPIF IDH1 SPRY2 ESR2 NR4A3 MMP9 COL4A3 SMAD7 HOXA7 ITGB6 ALDH1A2 ANGPT2 RAB7B CDH1 IGF1R PDGFB YY1 NR5A1 TNF DPP4 SP1 MYC INSR HOXA10 MAP2K1 DNAJB6 MAP3K4 CCN2 HEYL THY1 PAX7 WNT3A CHI3L1 TGFB2 RCE1 IGFBP5 SPARC NR4A1 PKD1 JAG1 IRS1 CD44 ABCB4 HTATIP2 DAG1 SFRP1 BRD2 ESR1 PROC LTBP4 OGA TNC PLCD1 EGF CD81 TGFBR1 LMNB1 GLIPR2 NRG1 MSX2 TAC4 SKIL WNT4 ITGAV DDR2 KRAS NPR1 KLF4 RET PGK1 FOXC2 NOS3 NFKBIA DMD PRKAR1A RGS19 FOS IGF2BP1 CR1L MRAS ZFP57 EED TAF4 PIK3CA INHA CHUK EGFR JUN CLDN1 PRKCG LAMC1 FN1 IL4 EZH2 BIRC5 AHR TWIST2 GLI1 IGFBP2 IGF1 GLI2 MCAM MBD3 SP3 MAPKAPK2 FGF1 SMAD4 WNT5A STX2 HEY1 IL13 CHD7 POSTN CHD5 KLF2 DCLK1 ADAM17 LTBR VHL THRB KLF6 TERT TGFB1 FSHB GLIS2 GNA12 FSHR CTNNB1 PPARG DEF6 CDKN3 HIF1A TGFB3 CLOCK HOXD3 GSK3A TP73 FZD8 CYP19A1 IKZF1 TGFBR2 NFIC IL1A HEXIM1 SMARCA4 BMP4 FAS MUC1 AKT1 KDR SCUBE3 SMAD3 RALBP1 NME1 HEY2 IL1B CEBPB ROR1 NR4A2 LAMP2 SOX2 ITGB3 PRL DDR1
